Source: Rummagene, which extracts columns of genes from supplementary tables. Genes are given as human symbols even where the study used another organism, and not in the table's order.

Genes (59): ARHGAP19 ATM BHLHE40 BORA CAMK2A CCNB1 CCNB2 CCNB3 CCNF CDC20 CDKN1A CHRNB1 CREB5 CRTC2 CRY2 DSCAML1 ECT2 EEIG2 ESPL1 FOXN1 GNA15 HP HUNK INTS9 KAT2B KIFC1 KLHL38 KPNA2 LCP2 LPIN1 MAP2K1 MAP2K6 ME1 MGST1 NUMA1 OPN1SW PARPBP PCP4 PER2 PFKFB1 PIF1 PLCB1 PLCD1 PLK1 POLR2A PPARGC1A PPP1R27 PRC1 PRKCB RAVER1 SIGIRR SLC2A4RG SNCA SORT1 SYBU WDR76 XPC YBX2 YWHAQ
Column: v1.xml-Table_1-name

Paper: PMC5936649
